Paper: PMC9503228
Source: Rummagene, which extracts columns of genes from supplementary tables. Genes are given as human symbols even where the study used another organism, and not in the table's order.

Column: 12916_2022_2514_MOESM2_ESM.xlsx-DMR-overlapping_genes
Caption: the regional level. Applying a p < 0.005, 37 DMRs were found (Additional file **2**)  Additional file 2: Table T2. List of differentially methylated regions between type 1 diabetes exposed offspring and controls. Displayed are regions with a crude p < 0.005
Genes (16): B3GNT3, CBFA2T3, CFAP161, COX4I2, DLL3, GPR85, ITGAM, KCNQ2, LDHD, PCSK9, PLOD2, PON1, PTPRN2, RASSF9, RUFY1, SORBS2

Column: 12916_2022_2514_MOESM9_ESM.xlsx-RNA_UP_METH_UP_NO_FILTER-Gene
Caption: the DNA methylation data with our gene expression data (Fig. 3 and Additional file **9**)  Additional file 9: Table T6. Correlation between DNA methylation and RNA expression between type 1 diabetes-exposed offspring and controls. Displayed are all correlations reaching a p < 0.05 and marked with grey are correlations reaching a p < 0.10 using Spearman Ranks correlation between level of methylation and gene expression (normalized counts). P-value (correlation analysis) and FDR (correlation analysis) is the p-value/FDR for the DEG used as input for the correlation analysis
Genes (129): ABCC3, ABI3, ABLIM3, ABR, ADAT1, AKAP19, AMOTL1, ANO5, ARFGAP2, ARHGAP1, ARHGDIA, ARID1A, ASAP2, ASGR1, ASRGL1, ATF6B, ATG4B, ATP6V0A1, BTBD2, CACNA2D3, CALD1, CALR, CAMTA2, CAPZB, CDC42BPB, CDC42EP2, CDH1, CDK2AP1, CLN3, CLPB, CLU, CMIP, CPT1A, CTSH, CUX1, CYFIP1, DAXX, DCTN2, DNM3, DTNBP1, EDC4, EEF2K, EEIG1, EIF4G1, EML3, ERCC1, GABBR1, GALNT5, GSTP1, GUCY1A1, H6PD, HFE, HINFP, HMBS, HPCAL1, IFFO1, IGF2BP3, IGFBP7, INF2, INPPL1, ITGAM, ITGB3, LIPA, LTBP1, MBD3, MFAP3L, MGMT, MKNK2, MR1, MTA1, MTPN, MYLK, MYOM2, NBEAL2, NCLN, NEIL3, NOC2L, NPC2, NR2C2AP, OGDH, OGFOD1, ORAI2, P2RY12, PARD3, PCSK6, PDE3A, PDE5A, PDXK, PI4KB, PITPNM2, PKN1, PLAC8, PLEKHM2, PRR5, PTGS1, PTPN18, PTPRA, PXN, RAB32, RHOBTB1, RIN3, SEC16A, SERPINA1, SERTAD2, SETD1B, SF3A2, SLC43A3, SLC61A1, SNX11, SPARC, SREBF1, SREBF2, ST8SIA1, STON2, TFPI, TK2, TNFRSF1A, TOR3A, TP53, TPCN1, TPM1, TSC2, TUBB1, UBE2R2, VDAC1, VEPH1, VMAC, WWP2, ZC3H3

Column: 12916_2022_2514_MOESM9_ESM.xlsx-RNA_UP_METH_DOWN_NO_FILTER-Gene
Genes (76): ABAT, ABLIM3, ABR, ABTB1, ANO5, APRT, ARHGEF1, ARPC1A, ATG2A, ATP9A, BAZ2A, CACNA2D3, CACNA2D4, CALD1, CARHSP1, CCDC97, CDC42BPB, CIITA, CLPB, CMIP, CPT1A, CTDSPL, CTNND1, CTTN, CUX1, DNM3, EIF1, ELOVL7, ERGIC3, F13A1, FSTL1, GABBR1, HPCAL1, INF2, ITGA2B, ITGB5, LIPA, LRP1, MECR, MFAP3L, MGMT, MYOM2, NCLN, NEU1, ORAI2, PALLD, PARVB, PCSK6, PGAP6, PHLPP2, PLAC8, PML, POLE2, POLR3C, PTPRA, RETREG2, RHOF, RIN3, RNF19B, S100A10, SEC16A, SEC61A1, SERTAD2, SETD1B, SF3A1, SLC39A3, SPARC, SPIRE1, SRPRA, ST8SIA1, STIL, TPM1, TSC2, TSPOAP1, ZNF496, ZNF668

Column: 12916_2022_2514_MOESM9_ESM.xlsx-RNA_DOWN_METH_UP_NO_FILTER-Gene
Genes (12): AKT3, CA4, CCDC146, CDCA7, NBPF1, NFXL1, PDE3B, PRMT2, RTKN2, SCAPER, SYNM, TRIM22

Column: 12916_2022_Article_2514.nxml--External_gene_name
Caption: This analysis revealed that 9**3**  Top candidate genes from the two-step correlation analysisNshoreTPM1OpenSeaST8SIA1LIPADAXX
Genes (38): ACRBP, ACTB, ADAM15, AP3S2, ARHGDIA, ASAP2, ATP9A, CALD1, CAVIN2, CD74, CFL1, CHID1, CLU, CXCL5, DAB2, EGF, FGD2, FMNL1, IL2RB, ITGA2B, ITGB3, ITGB5, KIAA0825, KLHDC8B, MYOM2, NPRL3, P2RY12, PDLIM1, PF4, PITPNM2, PKM, PTGS1, SF3B4, SH3BGRL2, SPARC, STON2, TREML1, TUBB1
